Paper: PMC11545009
Source: Rummagene, which extracts columns of genes from supplementary tables. Genes are given as human symbols even where the study used another organism, and not in the table's order.

Column: ijms-25-11341.nxml-Table_1-Adrenal_Hyperplasia
Genes (17): APC CTNNB1 DOT1L GIPR GNAS GPC4 HDAC9 KDM1A MC2R MEN1 PDE11A PDE8B PRKACA PRKACB PRKAR1A PRKAR1B VCAN
